Paper: PMC4261057
Source: Rummagene, which extracts columns of genes from supplementary tables. Genes are given as human symbols even where the study used another organism, and not in the table's order.

Column: NIHMS588754-supplement-1.docx-0-Gene
Caption: 1D, including genes and pathways that have established roles in oncogenesis and/or therapeutic sensitivity (**Table S1**)  Table S1. L-R mammary microarray analysisTranscripts identified in the L-R mouse TMG microarray are listed and the side with elevated expression is indicated (A). Results from pathway analysis of microarray data also are indicated (B)
Genes (95): PHLDA2, CARMIL1, GRHL2, TG, KERA, TUBB2B, EHF, CCL5, IVL, PADI3, NPY2R, SPRR1A, TRIM29, DHCR24, GLP1R, SULT2B1, LYPD3, UPK3A, PTGS2, RAB20, SCNN1B, S100A14, SLC39A8, TGM1, SOX9, SFN, MTM1, COL9A3, IER3, CELSR1, CALML3, COL17A1, BNC1, IRX4, CRYBA4, PSORS1C2, TUBB3, IFT122, SPINT1, GPNMB, DSP, SI, LY75, RYR2, ST14, GPRC5D, KLRD1, LY6G6D, TMEM59, TYRP1, MOXD1, FHOD3, NPY5R, SERPINB5, CTSE, COL7A1, MSX2, AFM, CAMK2A, CCND1, SCEL, PATJ, KLK7, CCL22, PKP1, GATA3, TSPAN1, SPAG5, ESRP2, ACP3, BIRC5, AQP3, VDR, PLK1, ICAM4, PKP3, PERP, IL2RG, KIF20A, KIT, CRYM, DNASE1L2, AP1M2, GABRP, TNK1, STEAP1, EHHADH, ANXA9, MANSC1, LPXN, MCM5, BDH1, CCNF, TACSTD2, PRDM1
